Paper: PMC12790726 (part 5 of 5)
Gene lists read by software from the paper's tables and supplementary files (Rummagene). Names were converted to human gene symbols, whatever the organism studied; row order is not kept.

Column: mmc6.xlsx-Sheet1-Unnamed_1
Genes (827): KPNA1, TTC4, MAPDA, KLC3, OMD, H2AC4, HOXB3, ASAH1, SCML1, PIP4P2, LPCAT2, NCAPD2, ZFY, MRPS5, SLC16A4, TIFA, ZHX1, DCDC2B, ERCC6, H4C4, RIMBP2, H2AC15, CCDC82, SAFB2, MLH1, SFXN1, HSF2BP, DDX11, ACTB, TSPAN4, NRSN2, SPDYE1, CDC20, DNAJC15, QDPR, AKAP5, APOBEC3G, LYPD6B, C1QBP, SNX5, SLC1A4, CLPB, F2RL1, THADA, CTNNA1, CISD2, TONSL, HJURP, ZNF367, SLC6A19, MTUS2, SLC25A30, H3C10, UIMC1, H2AC17, SLC25A24, TROAP, RHBDD1, ALG14, NME1, YEATS4, DDA1, H2AC11, JTB, FERRY3, BNC1, TPX2, CMC2, MRPL58, PRRG4, PTGR1, SMC1B, NR1D2, HSD17B7, H2BC18, H4C16, PRDX4, STK17B, ANXA1, GPR82, WDR77, UBL4A, SFR1, RAB17, TK1, RPS26, FIZ1, MYH10, RBM19, OSBPL6, POTEI, FYTTD1, GCLC, SLC25A32, ACSL3, CASP7, C3orf52, CLTB, PHLDA3, MED8, STYK1, CENPI, GBX2, ATP8B1, MYL12B, ABCA5, DIAPH1, HSPA4L, TRAF3IP3, HSD17B12, DDX27, SKA2, MICAL3, RANBP6, TRIM47, TUBA1C, TIAM1, ZNF703, ADCY10, MDC1, MYLK, INCENP, KIF4A, BCL7B, TUBB4B, CCP110, TMEM200B, RNF26, ZSCAN25, RIBC2, PRSS48, TOPBP1, LPAR1, BLZF1, ARMC3, BCAP29, PRSS51, MCM10, RPL36A-HNRNPH2, SOAT1, ADISSP, H4C6, PLAGL1, HES4, MTPN, KRR1, RGS3, BMAL2, SAMD1, DDX3Y, MGAT5, MELK, CCDC34, TCP11L1, NOP56, B3GALT9, CORO1A, GPATCH11, S1PR3, H1-1, TXNRD1, ANLN, HS6ST2, UNC5C, H2AC19, BIK, ARMCX4, RRP8, KDM4D, SGMS1, RTF2, HSD17B11, CHLSN, SYTL4, PILRB, KLC2, AARS1, CSRNP1, TTPAL, TJP1, H4C12, HPRT1, FGFRL1, SFT2D2, PRTFDC1, POC1A, RRM1, LSM2, METAP1, PGCKA1, SPIN4, CASP2, DCAF6, TRIP13, CARHSP1, E2F7, R3HCC1, KDM5D, TCHP, ADI1, PFDN1, OCLN, MANBA, CENPL, IFT25, TP53BP2, PRKAA2, ITGB1BP1, YWHAH, GCNT7, FBXO5, ERI2, CAND2, SOWAHC, RNF166, SVIP, VOPP1, TNNT1, MSH3, SFXN2, TLNRD1, VPS37C, SLC39A8, CDK6, H2AC21, GOLGA8B, KNSTRN, PAF1, KANK2, SLC28A1, MRPL46, WDR31, SLC12A2, C3orf49, NCAPH2, VANGL1, TPM3, CENPQ, LMNB2, SLFNL1, RAB35, IFNGR1, MS4A3, KIF3B, EDA2R, C11orf98, AKIP1, TMEM269, RNF141, BAG3, MPPE1, DEPDC1, SGO1, CLNK, LCMT2, PCYT2, EDDM13, EMILIN2, USP9Y, LYRM1, PLEKHG3, CALM2, PRR5-ARHGAP8, AFAP1, UGT1A4, COMMD1, CEP55, PGBD4, LIG4, DUSP19, TYW3, HOXC5, PIGS, ARHGEF39, ADPRS, S100A3, CKAP2, PGM1, LSS, CFAP54, POLD2, RCCD1, KIF2C, DDB2, RAB27A, CDCA2, COXFA4L3, IGSF6, NME9, SLC18A3, COIL, UBAC1, SGK3, TACC3, TCF7L1, PHLDA1, VDAC3, DUT, MTO1, MBP, ECI2, CEP164, RLIG1, RB1, PRR14, H3C2, NT5C2, CDCA5, FZD6, PLLP, ASTE1, SMAP2, SLC35A4, H4C13, HYDIN, WBP4, HERPUD2, MTMR6, KCNMB3, NBEAL2, POGLUT3, SMC4, VRK2, COQ7, SPART, CDKN2D, UTY, RTKN, POP5, GIN1, DLC1, ZHX1-C8orf76, NANP, SLC29A2, ZNF395, CCDC14, RARS1, MRPL33, HRAS, MRTO4, CARMIL1, ARHGAP11A, EBNA1BP2, FAM217A, OSGIN1, TYMS, ETV7, SYNJ2BP-COX16, CASP8, PA2G4, FPGT, HMGB1, NLRP7, CINP, CCSER2, FAM174C, FHOD1, H2BC14, MCMDC2, H4C5, ARV1, PXYLP1, DCTPP1, SLBP, EPHA4, SSH2, KIF3A, TDRD7, PIR, CMTM7, XRCC4, SPATA12, AKT3, CLSTN1, STXBP6, ANKRD31, PKNOX1, CLSPN, THAP7, FEN1, FLNC, MYBL2, RAB8A, MOK, RPL7L1, SNRPG, CISD1, ITPRID2, ESPL1, ADAM9, MMAB, TOP2A, CFAP418, ZNF620, BMP5, DZIP1L, SCRN1, RIC8A, RCC1, PICK1, KIF11, CBS, H3C11, POFUT1, PVR, FDXR, CARS2, SEMA5A, FUCA2, KCNV1, CACNG4, CDR2L, RPP38, GALNT18, PCYT1A, JAGN1, DARS2, SEH1L, C1GALT1C1, SPDL1, VTCN1, FAM111B, CENPE, EPCAM, APBB1, TLCD4, ASB8, SMIM10, MROH6, DBF4B, C1orf74, CENPN, MCAT, AKAP12, BAG2, CYP7B1, IKZF1, SLC25A19, USP1, TRIP10, PYCR1, H4C1, TRIM62, HBQ1, ERICH6B, TWSG1, CCNY, RBM45, NCAPG, WNT9A, CRABP2, BNIP1, SLC15A5, ECT2, ADCY3, PTN, SENP7, H2BC13, PCNA, CD302, ASPH, ANK1, PKMYT1, ANKS1A, MCMBP, PSMB10, RPS4Y1, LIMD1, HNRNPAB, CDV3, FOXM1, TMSB4X, LASP1, PHOX2A, POLM, ERMAP, TPD52L2, AURKA, DHX16, FGFR2, CHMP1A, RAI1, NFIL3, SKA1, H2AC20, CADM1, SDF2L1, BORCS8, PKN3, ZNF83, ALG9, NSD2, MTDH, ASXL3, SEPTIN7, RUMY2, PIGW, VARS1, FDFT1, COL10A1, UBL3, C6orf141, EFNB2, PDE12, OXTR, NQO1, ERCC6L, DCDC2, ADCK5, RAD51, MESP2, PTCHD4, ASXL1, CLBA1, QPCT, NDC80, SMS, CENPB, ITPRIPL1, ADM5, CDCA8, FRS2, DAB2, HIRIP3, USP24, PAG1, LAYN, COMTD1, PCMT1, CENPO, CCDC137, RAB3IP, COL9A2, OSBPL5, PEX3, RPP25, CDK2AP2, DIAPH3, SLC7A5, LHFPL5, C11orf65, ARHGDIA, RBM14, NLGN4Y, FREM2, TMEM9B, EZR, HMMR, BRCA2, NSUN3, FAM217B, CNN3, C11orf24, MVK, CKAP2L, LMNA, SFI1, TXLNA, VPS29, MSH5, STX3, CTPS1, RANGAP1, CCDC150, OXSR1, C8orf82, SH3GL1, PLCXD3, LPAR6, C2CD3, GTF2H2C, SPRTN, STAM, H2BC26, SMTNL2, KIF18B, H4C2, SLC2A3, GMNN, MBOAT2, POLR2L, PPP2R5A, DEK, ARL6IP4, M6PR, LYPD6, KPNB1, SHROOM1, ZNF576, TTK, DBF4, APLP2, CPNE7, HASPIN, ZC3H3, KIF24, STK4, FANCI, BBS5, ZNF777, TSLIG3C, FAM107B, OSBPL3, LIPT2, MID1, BMI1, PLS3, H2AX, SLC44A3, CCM2, C12orf60, ODAM, HMOX2, TMEM175, ARMC7, H1-0, BICDL1, IFT46, EPHA3, H3C12, ARRB2, MTRF1L, ASAP2, EBP, MTFR2, PUSL1, TTC12, ATP6V0E2, CEP131, DICER1, CCNF, DENND6A, H2AC8, FOXP3, HAND1, C10orf53, NCAPH, MVD, CDCA3, BTBD6, TASOR2, CALB2, POMZP3, RCAN3, DNAJC21, MFN1, GINS1, ABCD3, MPDZ, LPIN1, AP1S3, TNFRSF19, RPE65, HIF1A, NAP1L5, ODC1, FBXO48, EPSTI1, H2BC12, TIPRL, CASP6, NUBP1, BIN1, SRRT, SCD, FABP5, ALDH1A1, CDKN1A, CSF1R, FDPS, ASPN, WDSUB1, DHX37, SCLT1, KIFC1, PDGFRL, FITM2, ATAD2, FIGN, H4C15, PPP1R2, ELOVL6, GJB3, ADAM10, HINT1, GRWD1, P4HTM, FRMD6, MED31, H4C3, EHD4, FANCC, RNPEP, ZC3H12C, B3GNT2, ENTPD5, STK17A, LMBRD1, MKI67, PSMG1, EHBP1L1, PRSS8, MOCS2, MFHAS1, PTMA, PDLIM5, H2AC13, FAM162B, TNK1, PRAG1, RUMY4, SRGAP2, ELP5, APOLD1, RGS16, ICMT, NEK2, HNRNPDL, PHTF2, KIF20A, FAM114A2, SOWAHA, TTC7A, LDLR, NUP210, ACAT2, OVOL2, NPPA, SLC2A4RG, NAALAD2, ZNF511, C1D, FOXK1, DCAF1, ANKRD49, SENP5, MUC22, ZC3H4, PPT1, CTSV, DEGS1, PC, MROH2A, EXO5, SUMO3, PMM2, H3C6, HYLS1, TLE4, NMRK2, BOK, PRADC1, CARD6, BCS1L, TEDC1, OR5H14, MICB, SLC52A2, NUDT15, U2AF1, FDXACB1, C17orf78, ARHGAP44, NOC3L, GTSE1, METTL14, FOXP4, EMP2, NAA40, PWP2, CCNE2, PXMP2, CIMAP3, MRPL27, HOATZ, LAMP3, GAS2L1, GRK6, SLC9A8, PDSS1, CSK, EBAG9, FEZ2, CCNI2, DYNC1LI1, PPM1G, SULF2, SLC38A1, DTYMK, YTHDF1, GCLM, WNT5A, PRR11, HOXB2, ATP1A1, GALNT6, TRIP4, PRR22, MMGT1, BMX, VWCE, PHEX, ME1, DNAJC9, SUV39H1, PRPF18, LETM1, MRPL21, ALG10B, PRLR, PDZK1, CFL2, EME1, IQGAP3, CAP1, XPC, PON3, DOP1B, RFC4, KIF23, C21orf58, LOXL2, SLC7A11, NIPAL1, PRTG, PRR5L, POLR3H

Column: mmc6.xlsx-Sheet1-Unnamed_2
Genes (646): SH3GLB2, DNAJC4, LY6G5C, SERP2, TNS3, SFXN3, WDR64, FBXL8, PELI3, RALGAPA2, NYX, XCR1, TNFSF12, APOBEC3F, SMIM22, TRAPPC1, REP15, HSPB1, KLHL30, FRRS1L, FAAP20, BICDL2, CPTP, OCM, GHDC, TNS1, APBA1, SIRT2, FSCN2, ATP10D, COX7C, BLOC1S2, ERLN, CYB5R2, TREML1, LMOD3, AGPAT1, TACR2, ADGRL3, LRRD1, ISCU, KLLN, PLA2G10, RPLP1, TMEM134, MICOS10, CHPF, OST4, SPESP1, CYBRD1, ADGRE1, NKIRAS2, CTXN1, FCHO1, LY6L, CATSPERT, TECPR1, RNF7, CPT1C, B3GAT3, TP53INP2, MSRB2, TMEM204, RASL11B, DNAJB13, C22orf23, WNT8B, OR2A7, LMTK1, FAM9B, PNMA2, XCL1, HIC1, UROS, TACC2, PEX16, CXCR2, CYGB, IGLL1, LRP5, DENND5A, SYNGR2, TEKT2, CFHR4, METTL26, SH3BGRL3, FLT3LG, FFAR4, SLC22A13, DUSP21, ANKRD34A, NLGN3, PPP1R9A, LEPROT, CD6, CYTH4, TEKT4, PGD, SLC67A1, ARHGAP30, SPATA31G1, ZNF491, GBGT1, LCNL1, ABCF2, TMEM82, LMNTD2, ANKHD1-EIF4EBP3, PLA2G4F, CPPED1, PIH1D1, MTHFSD, TMEM102, OAZ3, TMEM130, PLAAT4, DNASE1L2, HECTD3, UQCR10, FBXW10, SLC17A5, SPNS3, SLC52A3, CIB3, ISL2, SNCG, LAMTOR4, FUOM, MYORG, SPMAP1, THNSL2, RTL10, NEUROD1, C5AR1, GIPC1, ATP6V1B1, ETFRF1, SNX6, CBLN3, C15orf40, GJB5, ZNF772, HYAL3, CYSRT1, CYB5D2, KAZALD1, CDK5R2, MYBPHL, ANKRD7, RPLP2, EEF1AKMT3, TPGS1, TSTD1, TFE3, SELENOM, RNF208, H6PD, ALS2CL, PNCK, TPRN, DQX1, TIMP3, DAPP1, PKD2L2, MAGEA11, ZNF358, PPDPF, XDH, CNKSR1, VAMP5, PLCB2, ATP5MK, CA5A, CHCHD2, CALCOCO1, PDZD7, BRI3, RHOG, POLR2J3, FAM186B, MARVELD1, RFX1, PWWP3B, EVPL, RPL34, AP2A1, IZUMO4, WNT5B, RAPSN, DNAJC30, HCFC1R1, HSD17B1, TSPYL1, CLUL1, ZDHHC3, LVRN, SMIM5, CCDC24, ACCS, ZBTB45, AGR3, DHRS7, MAGIX, ARHGAP1, LRRTM2, HYAL1, ZSCAN31, DGAT1, NPDC1, RPS19, SPAG6, SPMIP8, MUC19, TMEM150B, RNF167, MYL6, HBE1, GARIN1A, PTPN6, ZNF524, TYSND1, POTEG, TMC4, SPDYE6, KRT222, SLC27A5, METTL21C, SPOCD1, RPS27, PEX11B, RASAL2, SLC25A41, FIS1, MAGEA9B, CD86, STXBP2, AP1G2, MYLK4, UQCR11, EBI3, CORO7, ERAP2, CUX1, PLET1, MUC3A, MEMO1, PIK3R2, SORCS2, ASPG, ZDHHC24, MSANTD3, STIM1, URGCP, TBC1D17, RPL8, ZNF652, MS4A13, GNRHR, ATOX1, RPS11, ACTG2, HTR1D, RAB5B, ARSD, CLCA2, NDUFB1, PDLIM4, ZNF512B, COMMD6, FOXL2NB, PLA2R1, PLOD1, PLIN1, CCDC88B, FCGR1A, CBY2, CCDC81, CRYBB2, ATP5MJ, TCTA, PGLYRP2, USP43, LTK, PRRG2, SEPTIN6, UQCRB, GCNT2, ITGB8, NEIL1, TCEAL1, C1RL, MMP24OS, ICAM2, TPCN1, CIMAP1B, MXD4, HSPB7, GRINA, STARD8, LYRM9, CNTNAP4, PGGHG, CD59, NTAN1, ARMH1, SDR42E1, RPL36, ZNF431, SCARB2, NUDT18, GNA15, EME2, FBXO2, TAC3, C20orf141, VPS9D1, CAMTA2, IMPG2, TMPRSS2, PRR13, CDIPT, ACOT1, USP2, SLC16A5, UBE2D4, JADE2, STX7, ITGAL, PGLS, KCNQ4, ZNF846, SLC22A14, CD52, FAM25G, LRRC43, HCAR3, MTIF3, PRDX5, OR52N5, MPST, FRMD4A, RPS17, TFCP2L1, TMEM25, RAB6B, SLX1A, WDR1, TMEM53, TIMP1, RPL12, ZP3, FBXW4, SIGIRR, EEF1D, ADH6, EVI5, TMEM250, STOML3, LSP1, GCHFR, SMIM26, C11orf52, PJVK, KLRD1, FAM90A1, TMEM232, KLRF1, CFAP65, ANKRD13A, ZNF132, COL17A1, PIK3R3, ATP5MGL, NDUFA11, ANO7, EFEMP1, PAGE2, IHO1, MEAK7, CPA5, RTL6, CD37, CISH, TNFSF4, KCNE3, B4GALNT4, APH1B, CLDN34, ACTL10, KDM6B, TMEM256, MRAS, SLC25A23, C2orf15, ITPA, EML3, CACNB3, NRK, PLSCR3, GGT7, CATIP, CLEC2L, C16orf86, ABCA6, RPS21, RTL8A, CDSN, CTF1, SLC12A4, PPP1R3G, ZNF319, ZNF575, PRKAR1B, GDPD2, NUPR2, POLD4, TMEM144, IFNB1, HYKK, RPS28, ZNF284, ATP6AP1, PIK3IP1, VPREB3, CATSPERQ, COL4A1, ZNF280D, RETSAT, PERM1, CAPS2, RTL8C, CREB3, NDUFS5, GUCA1C, RWDD2B, ARSA, DMTN, IRF9, SLITRK1, CLSTN3, TRIM69, RPS12, MYO16, PYHIN1, DENND2D, LCN12, LRMDA, CD74, OXLD1, DDX60L, ABHD8, ADGRF4, IL1R2, SNPH, CCR10, SOWAHB, TOMM7, PRAF2, RPS10, PLAAT3, MSRB1, ESRP2, HRH1, NCCRP1, MOG, CYS1, STAT6, SPTBN5, GOLGA8M, ERICH5, DIP2C, SLC6A16, SLC35F6, CORO1B, ZNF114, NADSYN1, TNFAIP1, ZSCAN30, SYT15, ARPC1A, ACTA1, DHRS12, INO80B, FBXO6, SCHIP1, CAPN8, RABGGTA, TAPBP, PNRC1, PAOX, SNX3, MACF1, BTBD16, SLC35F1, UPK2, TIGAR, LHX1, CLDN16, CHAD, SLC60A1, PLXDC1, MED16, IL19, SOX4, TST, TPM2, C17orf113, IFIH1, GSN, OPTN, AKAP13, PCSK1N, BTN3A2, MUC5B, RSPH3, PLEKHG1, NICOL1, SLC4A3, C2orf66, RTN4, STK16, NCAM2, ZNF385C, SACK1H, MUC1, TLN1, CES2, NAPSA, CCDC107, SYNE4, NPM2, ZNF316, RPL37, TFF2, LENG9, B3GNT8, TP53I3, RFX5, C10orf90, CFAP68, TSPO, GABARAPL1, ILDR1, PML, TMEM179B, CES4A, RASSF9, RAB29, MPIG6B, HEXB, IL10RB, PPM1M, BRK1, ARL10, CREG2, ZNF19, CAMP, CATSPERG, FOXL2, TCAF2, LPCAT3, KHNYN, TRIM21, LYPD2, NECTIN4, TP53INP1, ABCA7, HEMK1, DDX60, ROPN1B, TULP4, TMBIM1, GFI1, GBP3, LBX2, PPM1K, DHRSX, BHMT2, MYD88, ABCA9, COX14, CCDC120, ELMO3, TSSK6, BORCS6, SLC25A1, TM7SF2, TM4SF19, PDE1A, PNPLA6, YPEL3, CDYL2, SERPINE1, PDZD11, PRAP1, GALNT15, KLK8, KCNK6, ABAT, A2ML1, CCDC69, VMAC, MYZAP, ST6GALNAC1, TPT1, PNPO, DIO1, ATP6V0E1, GPR37L1, MIEN1, TMEM217, MAP1LC3A, KDELR3, TK2, RPSA, APOL2, CLIP1, LDHAL6A, TMEM40, RPL17-C18orf32, PSG4, CFAP70, LARP6, KRTAP4-1, SMCO3, TMEM106A, PSORS1C1, IL5, PTGES3L-AARSD1, DHDH, C22orf31, APOBEC3D, SORBS2, AVPR2, SRSF8, DYNLT4, STPG3, FCRLB, ICA1, RHBDD2, PAQR7, UQCRQ, CYLC1, BAIAP2, SAMD10, STARD5

Column: mmc6.xlsx-Sheet1-Unnamed_3
Genes (188): PPA2, PBK, SNRPE, KREMEN1, PAK2, GABRR2, RAD52, MT-ND6, POLE3, ARPC5, NEIL3, SPPL2A, CALM1, CSRP1, MED21, ZNF33B, DAP3, ATP2C2, VWA1, NOP14, POLE, MRPS35, DYNLL2, SERTAD4, ATRIP, TOE1, MRPL24, UCHL5, C12orf43, LIPI, TMEM245, SGCE, IARS2, POLD3, FIGNL1, CCDC85C, SETD3, USP47, PABPC4, MTG2, EXO1, SPAG1, KLHL22, FBXO4, NCALD, TBL2, ITSN2, COLEC12, PAXX, PTER, CDK2, DHTKD1, NT5DC3, TRMT10A, H2AC14, MRI1, GPAM, RFK, FAF1, FKBP9, TAF1B, H3C3, FSAF1, ACTR6, SRR, ZNFX1, PTPN18, CCNB1, TIPIN, LAMP2, ZNF155, LCP1, TUBGCP3, GPR18, ARHGAP11B, SLC25A40, H2AC12, DDHD2, TMEM138, MAPK14, PRC1, NCOA6, SPIDR, RTKN2, NUBPL, LIMS1, GSR, DYNC2I2, TMEM54, POP4, LYRM2, WARS2, POLR3B, CMTM2, XRRA1, PRPS2, MTMR1, STAG1, TASP1, CDCA7, NDUFAF6, NPFFR2, GK5, UBXN8, MYO19, MAP7D2, UCHL3, WNT11, ZHX3, ASB18, EPS8, IQCE, GOLGA1, QNG1, NUP62, SLC10A7, TEAD4, MRGBP, JDP2, PPA1, ISOC1, ANP32B, DMXL2, RBL1, IQCB1, LZIC, RASSF8, PACSIN3, E2F2, RAD23B, CEP57L1, SFXN4, SLC25A10, IFT88, NEDD4, SVOPL, ANTKMT, SKAP2, HAUS8, TFDP1, WDR76, LSM3, ABHD11, RBFA, BAZ1A, SHCBP1, SAC3D1, C9orf40, KCTD20, ACAT1, STK24, LDHA, CD2AP, LMO7, TUBGCP5, OMG, METAP1D, BRI3BP, TRAPPC9, FARSB, RACGAP1, KNL1, PUS7L, NR2C2AP, MTERF1, KMT5A, PLEKHG4B, SPRYD7, PYROXD1, CLN5, TMED8, H2AC16, PCLAF, EXOC6, CEP128, CDCA4, ZDHHC18, SH2D4A, SLC5A6, NKX3-1, PURA, HACD2, H2BC3, H1-3, TAF3, ERI1, POLH, NUSAP1

Column: mmc6.xlsx-Sheet1-Unnamed_4
Genes (304): ECM1, TMEM41A, MVP, ADAP2, S1PR2, PTGDS, PPCS, PTPN1, CATSPERD, GBP2, SLC60A2, STX12, OPN3, CCR3, B4GALT1, FOXO4, ARID5B, FAM89A, TXN2, TNRC18, TMEM150A, TBC1D2, NUDT14, APOBR, RXRA, NSMCE1, TANGO6, CCR1, OR8A1, XAGE2, REEP1, EEFSEC, XAGE3, SPACA9, ACTR3C, DRAM1, RIT2, IL17D, MBNL3, SLC12A9, RPS2, SPINT1, FOXRED2, ARID3A, NINJ1, FLVCR2, GLDC, DENND1B, ZNF562, AKR7A2, RAB7B, PIP5K1C, TRAM2, TMEM139, TMBIM4, BTBD2, RGPD1, PANX3, CDK7, EVI5L, LRRC61, EVA1B, CDH5, ARRDC1, STAT2, RNF19A, CRYBG1, SLC50A1, CPAMD8, ZNF835, OR8D1, RPS3, FIGNL2, MYL5, SLC13A3, CLIC3, ACSF2, MBNL2, ADGRG1, SLC29A3, SLC25A37, AP5B1, ISM2, RNF128, DOCK8, ACP5, ABCA12, ADAM8, SCUBE3, SLC35D2, CCDC28A, GALT, RAB11FIP4, PMEL, APOL6, SLC45A4, NFAT5, TBC1D9, CSTB, CHADL, BEAN1, FAP, PROM2, TMEM266, UBE2E2, LIFR, MAN2A2, PROCR, FUT6, LGALS9, THSD7A, PIGB, ENO3, C19orf12, NCKAP5L, TAB3, TAP1, TCHH, DECR1, PDZD2, ADAMTS1, ETFA, GNA12, BLOC1S4, KCNK4, DCAF4L2, TRIML1, CTSH, TMEM132A, CRTC3, ANKIB1, PLD6, MMP14, PEBP1, OR10D3, MR1, CLN3, CARF, MYBPC2, IL36RN, CTBS, ERVMER34-1, PFDN5, RAPGEF1, SPDYC, CD47, IFI6, KRABD1, CRAT, CXCR6, SULT1B1, SLC19A3, EXOC6B, POU4F1, KSR1, NCK2, HERC3, ADGRG3, CLDN19, SSPN, ITGA5, GABRE, ARRB1, C2, SP140L, SERPINF1, ATP6V1C2, RNF19B, RHOU, AHR, VGLL1, HS3ST6, PLEKHG6, D2HGDH, RPL7A, CCND3, DNMT1, MINK1, VAX2, TCF7L2, HGSNAT, OVGP1, ASAP3, ATP6V0A4, TAC4, SYNPO, SLC18B1, BKGD, RPL26, TALDO1, RPL32, CAT, PAGE4, IGF2, CEP112, ST8SIA1, NMNAT1, GPD1L, MKRN2OS, HEG1, NMRK1, CEBPD, SEC14L4, RBMS2, MED12, ERGIC3, ICA1L, METTL8, AAK1, ODF2L, NID1, PHPT1, NR1I3, NEURL3, DOCK1, DNAI1, TFDP2, PKIB, RIN2, NMNAT2, SERINC2, LNX1, OR8B3, MOGS, SPINK4, GRHL3, CARD14, MOB3A, COL9A3, PSD4, C1orf105, UBXN11, STRA8, HEBP2, ATP7B, TNNT3, CCDC125, ACOX1, EPS15L1, SMUG1, CDC42EP4, MYO1E, ACAA1, DCST2, TRAK1, RBM11, MZT2B, PLEKHH3, ACP2, TET3, RILPL1, TPCN2, C19orf67, CDKN1C, AFAP1L1, LMO4, PARP8, ALDH3B2, C6orf120, CAMK2G, ZFX, RASA1, MXRA8, ZNF704, ASS1, HOXC6, GAREM1, RNF135, GAA, HOXC9, OR56A3, PPP1R27, ICAM1, PLEKHM3, SERPINB1, CASTOR1, BRDT, SPON2, SOX13, SUOX, GSTM3, SLC2A14, GARIN5A, CDH23, DPRX, FCHSD2, MYO9B, GSDME, SYT17, RPL29, NR1H3, PHF20, IQANK1, PHLDA2, OR52E5, FCHO2, VNN2, NRIP1, VGLL4, INSYN2A, RPS15A, GRB2, CSF3R, PHYH

Column: mmc6.xlsx-Sheet1-Unnamed_5
Genes (859): ACOT4, HTATIP2, STK32C, SLCO3A1, LACC1, SYNJ2, TEX2, SPATA18, MAPK13, SOX30, ZNF410, TRMO, C4BPB, ZFYVE21, CRIP1, HCAR1, LLGL2, PDE6H, TYMP, PRXL2A, TNF, CDO1, NKD2, MKNK1, ACOD1, CDH24, GRB10, SECTM1, CRTAP, CITED4, TOR4A, RYK, MACC1, ENTREP3, ANXA8L1, SLPI, DECR2, TEX9, PHACTR2, CRPPA, CDA, NEK8, MYO1D, CFAP210, MAGI3, PLCXD2, TSPAN14, SLC6A4, HES2, INA, SLC1A3, SOX15, CRB3, L1CAM, EHD2, ACSS2, NUAK2, HSPB3, ECT2L, STPG4, PRRG1, WNT10A, APOBEC3C, ANKRD54, SH3RF2, AMOTL1, LIPG, PRR23A, C6orf132, ANXA8, CLEC20A, BANK1, CARD11, SLFN12, SYNE1, EIF2AK4, TICAM1, TPM4, SLC39A11, POTEH, FKBP1A, LGALS1, PLGRKT, ANKRD52, AMOT, SMPDL3A, FZD5, UTS2, AP4E1, GPR4, SPMIP2, PRPH2, PLXNB1, C3orf62, LYSMD2, ARHGAP28, ABCA4, BTG4, TPM1, MICAL2, ABCC3, TACSTD2, KLK6, WDR5B, OR51B5, MST1R, SRL, PDCD1LG2, OLR1, PTPMT1, S100A13, SYT5, TNFRSF10A, FADS1, TP53TG5, RHOD, ARHGEF17, ANAPC13, POTEM, UBASH3B, KCNK1, CATSPERZ, GMPR, NHERF2, ARHGEF35, SPR, FAM151B, SLC7A8, PLD5, ABCC2, LIMK2, CRYZ, PSG5, EMB, COTL1, POMGNT1, SLC15A2, NDUFAF3, LPAR5, SHD, IL23R, UNC13C, UCP2, JUP, ALG1L2, FOXJ2, RALBP1, MINDY2, HOXB4, C1QTNF6, XPNPEP1, EPS8L2, PLD1, CRACR2B, PPP1R9B, IFNL1, LRRTM3, OLFML1, SCCPDH, SELENOI, FAM24B, HERC6, EPHA2, CHN2, MAVS, MAGEA3, TLX3, WFDC2, BFSP1, NOCT, CRACDL, ARHGAP8, TSPAN1, COMMD3, IMPDH1, ELOVL5, CCN1, SPMIP11, CSAG1, GSTO1, ALDH3B1, FADS2, OOSP4B, EAF2, GLIS3, FXYD4, KANK1, ADGRF1, C12orf75, ZBTB4, HSH2D, NIM1K, SLC47A2, ENTREP1, GYS1, CEP126, SNX29, ANXA9, TESK1, PTS, SLC26A8, F5, C1GALT1C1L, OR51I2, RPS6KB2, SUN3, PPP1R1C, RAPGEF2, SH2D3A, APOBEC3H, CST6, ANO9, TIGD5, TAGLN, CDC42SE2, CAPN1, PLAC9, KRT17, QPRT, CHMP3, AGRN, MITF, TMSB4Y, ETHE1, DUSP18, CD151, GDPD3, ANKRD2, RAG1, KLF5, ZMAT3, CFAP300, KRT18, CREB3L3, ZG16, POGK, CARD10, TRADD, LAMB4, ZSWIM7, HOXA1, COL12A1, CASP10, SMPD1, S100A10, CC2D2B, ARPIN, FASN, SERPINB8, TSPAN15, AADACL3, MAB21L4, TMEM31, HDAC10, RASA2, TMSB10, ARPC2, LY6G6C, LCAT, MFAP5, ZDHHC12, KLF6, PIK3R1, TENT5D, LAMC1, SEPTIN8, AP1M2, HOXB7, TMPPE, FLNA, SYDE2, SP100, ITGA3, HACD4, NANOS1, MANSC1, APEH, TGOLN2, IL7, WLS, DAW1, SHISA4, FOS, HHAT, VWA3B, JOSD2, FUT4, DYNLRB1, MYO6, MORC1, MISP, ATF7, CMPK2, CHCHD10, TMEM125, DHRS1, MAML2, TRPV3, BFSP2, NCR1, CAST, CYB5R3, MARVELD3, KRT9, MPZL3, PIGX, FSTL1, BBS9, PCDHA12, EI24, FOSB, SETD7, DLG2, GDA, METTL27, STK10, CTAGE1, TEX35, EEF1A2, PSG2, SEPTIN1, HSBP1L1, CIZ1, POLR2J2, IL17RE, IRS1, HCAR2, BSPRY, CNGA4, IL32, CKM, ADGRF5, PSG8, TIRAP, HUNK, DENND3, RHOC, PTK2B, EVI2A, PLEKHA2, MYH15, BCAM, HOXC10, PPL, CLDN2, UBE2J1, CYB561A3, RHBDF2, DEMA1, GSDMD, TMPRSS7, SDK1, ACSL1, WWC3, ABHD14B, SH3BGRL2, GPAT3, C11orf16, CDX1, SETD4, KRT15, PET117, HECW2, MAL2, ODAPH, SMOC2, LAMB3, SMAD3, MAP1LC3C, PHLDB2, ACHE, RHBG, ZNF362, MBOAT7, DTX4, RNASEL, LIF, BBOF1, DBNDD1, AFAP1L2, BEND6, ALDH1A2, BCAT1, ACTN4, ANKRD33B, PAX9, KIF13B, SNX24, TTN, CHRM5, GPRC5D, RBPJL, SHOC1, HSD3B1, HID1, FYB2, ELAPOR1, SLC46A1, AHNAK, ZYX, TMEM171, TRIM16, USP6NL, SPDYE2, CPVL, PTGES, TAOK3, MYH9, AMOTL2, CCDC141, MAGEA6, ARHGAP40, SH3GL3, AP2A2, APBB2, ZNF433, PRAMEF18, ADAMTSL5, PSG7, NDUFAF8, LAMC2, IGSF9, C4orf33, NLRP1, FGD3, PDE4D, IL18, ECHDC2, ITGA2, IDS, CLDN7, BTBD19, BMAL1, HOXC13, EPPK1, RTL8B, ATP5F1E, TBC1D32, PEA15, PLK3, ELOVL1, ACER3, BCO1, STON2, S100A14, GNG11, CUEDC1, MYCT1, TMEM45B, FBN2, TNS4, DSG3, CMTM6, DSTN, GARIN1B, ZBTB38, SPTAN1, PXT1, PDE6A, PATJ, DYNLRB2, CAMK1, S100A16, UGT1A1, MAOA, VAMP8, DNAI7, CALD1, MESP1, PKP2, TMEM106C, MOGAT1, ANGPTL5, CRIM1, NSG1, LHX2, LAD1, FAM186A, FLOT2, C6orf89, SPTBN1, EID2, TSPYL5, GATA6, CIMIP5, SEPTIN14, PLXNA2, ITSN1, PDLIM1, CHCHD5, TMPRSS12, TCEAL9, COMMD7, GTSF1, SFN, NUDT19, SIRPB2, EGLN3, COL1A2, TJP2, BIRC3, ARL11, ANKRD24, BCL2L1, UBE2F, MEIOSIN, IL5RA, MOCS1, YBX3, TMOD3, KRT14, PPARA, LY6K, MYL9, LAMA1, HAVCR1, C19orf47, C9orf152, ASAP1, KCNH7, UNC13D, SHROOM3, PIGBOS1, CASQ2, SNAP29, LRRFIP1, FXYD3, GCOM1, ART4, CHCT1, SLC28A3, MPZL1, SH3KBP1, NRN1L, DCTN1, SORBS3, RAB1B, ZNF774, BEST3, DGKA, CROT, ENPEP, GLB1, NKAIN4, ANXA3, ABCC11, MAN2B2, PTCRA, TBX2, SEMA6A, BMP8B, GRHL2, MXRA7, NFIC, TMT1A, INPP4B, RIC1, CDC25B, DDX43, ATF5, NLRP2, ARHGEF5, KIAA1586, PTPRF, RAC2, TFPI2, FGF1, MCUB, ANKRD44, RIPOR1, TUBB6, TAF11, TRPM6, UEVLD, TCEAL8, FLNB, NME6, KHDC1, LIMS2, NACC2, CAVIN1, RBPMS, ENTPD4, MOXD1, CCDC92, SPMAP2L, MUC6, GNG10, APPL2, RAB36, PPFIBP2, TEX264, PTAFR, SCD5, UGT1A6, MAP2K2, PEX11A, SAMD4A, CBLN2, TBX4, EPB41L1, PRSS12, FUT1, JPH2, G6PD, PSTPIP2, JRKL, NYNRIN, CIDEC, ACTN1, RAB25, TPD52, PIP5K1B, CLIC5, VEGFB, PDXK, LRTM1, SERPINB2, KRT3, AKTIP, ARMCX6, PLXNA1, CDCP1, S100A4, MAGEB2, DRC12, TBXA2R, DNAJC25-GNG10, LPP, RIPPLY3, BEST1, PIWIL3, SHCBP1L, SLC25A45, MRPL23, RASSF2, CMBL, CCDC187, MFSD6L, HSPG2, VIT, SCARA3, CFAP107, MAGEA10, S100A11, RPS6KA3, LTC4S, TNIP3, KLK7, TOMM34, MMRN2, CFAP47, SLC7A7, GUK1, CALML5, MOB3B, NTF4, MZT2A, SIGLEC5, RARRES1, SETBP1, TGM2, PEAR1, LRRC74B, MICOS13, ACSM6, PLAC8, PLCD3, RAB5C, TLR7, SERPIND1, NACAD, YY2, MTLN, ARHGEF18, ADCY6, LATS2, GLRB, XIRP1, RBCK1, SMIM10L1, EHBP1, TBC1D10B, MAPK8IP2, CCDC167, MYL7, SSH3, COX8C, MYO1C, CLEC19A, DCTD, XG, SYTL3, RPUSD3, ADH4, CLDN11, CCDC106, SLC12A3, CGN, TMUB1, NXPH3, ZPBP, P2RY6, GPR87, FBXO25, RHOF, SLC30A4, TMEM52B, LPXN, LRFN1, RFX7, IGFL2, GSTK1, SLC66A3, A3GALT2, GJC2, CYP3A7, C1orf210, PRSS55, AJUBA, CXCL16, RAB19, MYADM, FRMD4B, PLP2, NOXO1, COX20, TPK1, TNNC1, TEX26, PLEK2, TCIRG1, BASP1, CAPN2, MSX1, LRRC24, PIP4K2A, F3, SLC61A1, PFKP, CBX6, MARCHF9, TMEM191B, GPRC5A, CDC42EP5, ISG15, SUN2, ITGBL1, LRP10, RUBCNL, ANXA6, JCAD, PRSS21, ARHGEF3, ENKUR, WWC1, OTUB1, VSTM2L, FAM161B, MUC16, FXYD5, THRB, HYI, ANXA2, PRSS38, KRT8, GTF2A2, NPPB, KRT71, HBG2, PNPLA2, SLC22A5, CTIF, ARL6IP5, PPP4R1, ZC2HC1A, PTCHD1, TNFRSF10C, GAL3ST4, SHROOM2, P2RX6, NUTM2G, PPP1R3D, SYS1, AOPEP, ALOX5, CERS4, ENC1, ADGRL2, MYH14, SMIM1, LAPTM5, PALM2AKAP2, HMGCS1, SCAMP2, NFATC2, RNPEPL1, P2RY2, AP5S1, TMEM14A, ZNF783, DYNLT1, TMEM79, SLC7A4, RGS10, TNNT2, KRT10, EFNB1, CTXND1, TBCA, C19orf33, STUB1, GALNT11, PPP1R14A, IL21R, DPP7, DRC4, SERPINB7, MYO5B, SLCO2A1, UPK1B, ST14, NPC2, SLC11A2, PRICKLE3, EFHB, CFAP45, TMA7, IQCN, CAVIN3, ARHGDIB, IAH1, RBP7, CLDN6, VILL, TAGLN2, WBP1L, TBC1D12, DAPL1, RHEX, CAGE1, SOD3, RSAD2, JHY, LIPC, UGT1A7, KCNJ5, SVIL, CYB5B, RHPN2, GLTPD2, PRTN3, C11orf42, ABLIM3, DKK3, S100Z, RRAS, CTNNA3, GPR37

Column: mmc6.xlsx-Sheet1-Unnamed_6
Genes (416): BARX2, TBL1X, HSPA2, LRCH4, MARVELD2, ZBTB7C, PLEKHF2, NR2F2, DOCK9, CTDSPL, RAB31, TMEM254, PXN, HIVEP3, DIPK1A, CBR1, PLEKHA6, GATA2, FBXL18, CYB5R1, NUDT8, PEBP4, THEM4, ADIRF, TJP3, AP1S1, PPP3CC, BIN2, STK3, SRGAP1, PDE4DIP, ANO6, TPD52L1, ADGRE5, RNF217, NPAS2, CHML, CRYBG2, PARVA, SLC20A2, KRT24, PHKB, KRT7, CHRNB1, CSF2RA, ITPRIPL2, GAB2, KLHL29, JSRP1, ANKRD6, RAD51C, TTC23L, FABP7, GPR183, PITRM1, SPOPL, LHX4, RASSF6, ATP6V1E1, NHSL3, GM2A, CLU, STARD10, IDH2, NCF2, ZNF468, SLC44A2, TMC1, DNAJC6, YAP1, INAVA, P4HA3, B3GNT3, ITGA6, PIEZO1, GAB1, EDNRB, TMEM120A, FAM81A, FOLR1, SIGLEC14, SHTN1, FNDC3B, GCSH, KCNC3, ASCL2, MICALL1, B2M, ANXA7, SYNGR1, ACKR2, KREMEN2, TGFBR3, ARHGAP32, CCDC32, M1AP, NFKB1, NENF, WNT7B, MDM2, C2CD2, CTNNAL1, PDGFB, SPMIP9, FUT3, MGLL, RBM47, IL6, LARGE2, TRERF1, CKLF, PPP2R3A, SGPP1, RIPK4, PPME1, STS, MYO1B, ENO4, COMMD8, SIL1, AMN, SLC27A6, MORC4, IRF6, OSR2, TCEA3, STEAP1B, NCOA7, TNFRSF21, MIGA1, AMZ1, SPTLC3, HPDL, ZFAT, RERG, NEDD9, NECTIN1, UNC93B1, CCDC88C, FBLN2, MGST3, CAPN12, CAB39L, PIWIL4, CELA1, OTX1, FRK, PRXL2C, PTPRM, TRIAP1, FHL2, SH3YL1, MCTP2, MMP19, SPRED2, NAAA, ATMIN, PERP, PTPRU, TMEM62, TMEM131, SNX2, FAH, HLCS, SACK1B, CPNE8, ARHGAP27, TTLL3, CYB561, CYP8B1, CCDC57, CFD, TRIM29, WNT6, RIGI, TENM3, HLA-G, ZNF385A, ABCB9, PTPN3, ALDH5A1, ARHGAP23, RNF43, ARPC1B, EEF1AKMT1, IQGAP1, RNF144B, CA12, MYOF, NF1, CLDN23, LY6E, CARD18, RP2, DACT3, TRIM66, GAMT, PPP1R13L, RIOX2, RAB20, SYT16, P2RX4, PAK6, NDFIP2, INF2, TTC39A, KRT19, NAA11, MYEOV, ASIC1, ATP11B, SDCCAG8, ELF4, PDGFA, PRSS16, ANXA11, MET, BAD, ADAM15, TUSC1, DSC3, MAPK3, CLDN4, CMYA5, TIMP4, FYB1, IFITM3, ARHGAP21, LRCH1, CCKBR, MSI2, ANKRD65, TMC5, SLC9A7, CDS1, SUSD1, PALLD, IQCJ-SCHIP1, BTBD10, CNGB1, GATA3, PTPN14, RASGRP2, CYSTM1, FAIM, ZFP57, KCNJ15, TRABD2A, ERP27, NEK6, CDC42, RNH1, FAT2, AQP3, MAGEA12, VAV1, PLS1, VSTM5, MYO18A, PALM3, LMX1B, PRSS22, IFI30, CTNND1, ATF7IP2, SRM, CMTM8, DLX4, PKP3, IRAK2, KLF8, RASGRF1, RPS6KA4, DAG1, PGAP1, PCSK6, DGKD, ABCG2, ENDOD1, INVS, RNF144A, MATCAP2, SLC35D1, SKP2, TMEM191C, HEPHL1, LRG1, SFMBT1, USP40, HIC2, MYO7A, LIMA1, SHISA5, CCDC51, TP63, CDC42BPA, ELF1, CERCAM, NABP1, LTBR, LRP2, HRCT1, MIDEAS, COX7B2, SLC35A3, ALAD, LMF2, GRAMD2A, MRPL40, ADK, TEAD1, ZNF850, GREB1L, TIMD4, SNX18, STAG3, CDH1, BMP7, GJA5, CPNE1, AGPAT3, SIK3, ZNF440, MAGEA8, ITGB4, EGFR, TUFT1, ECHDC3, ZNRF3, DUSP14, TMPRSS13, PIDD1, RHOBTB2, PTPRE, FOXD2, SMYD2, LGALS3, ARHGAP10, PROSER2, LRPAP1, SLC39A4, KANK4, OGFR, REEP3, CCND1, RBBP8NL, OR5P2, COL4A2, TSKS, WNT4, OVCH2, MYL11, CAPS, SNX12, LAMB1, WNT7A, ALDH4A1, SLC41A2, A4GALT, SLC7A2, RNF207, ABCD1, TM7SF3, SUGCT, PAX8, NRG4, ZNG1E, GSS, BCL2L13, STARD13, CISD3, CLDN3, ITIH5, CCSER1, CBLC, NPL, ST3GAL6, EPN3, PEDS1, PLK5, TGM1, MTMR7, TRIO, MAGEB16, USP27X, PYGL, TACC1, PEG10, ADAMTSL4, ARHGAP29, CCBE1, CCL28, FES, KIFC3, SEMA6D, KAT14, BCAT2, PLEKHN1, NMI, MGAT3, LAMA5, OR5P3, CCNYL1, TET2, CFAP57, YDJC, ARL15, ST6GALNAC2, ROR2, FERMT1, PPARG, TMEM109, CYRIB, CSTA, LRRK1, ZC3HAV1L
